Source: Rummagene, which extracts columns of genes from supplementary tables. Genes are given as human symbols even where the study used another organism, and not in the table's order.

Genes (114): POU2AF1, TYROBP, PSMB9, IRF1, CD48, OAS3, RAC2, IFI30, MS4A6A, TNFRSF18, PDCD1, IFI44L, PLAC8, IL2RG, ARHGAP15, DOCK2, INPP5D, CD2, TAP1, VTCN1, TRA, STAT4, IFIH1, C1QA, GIMAP4, PDCD1LG2, NCKAP1L, LTB, SAMSN1, STAT1, IL7R, CXCL11, GZMK, CCL5, CD74, GZMA, CCR7, CD40LG, CD27, LCP2, IFI27, LPXN, LAPTM5, CD53, IGLL1, ISG15, ITK, TNFRSF9, CD40, PTPRC, MS4A4A, RNASE6, CD163, RSAD2, CD3D, IFIT3, IFIT1, AIF1, TMIGD2, SASH3, CCR1, HCK, IL10RA, SELL, HCLS1, HHLA2, MNDA, ICOSLG, CORO1A, IFI44, CXCL10, CD274, OAS1, IDO1, MX1, IFI6, GMFG, NCF2, SLA, SH2D1A, CSF2RB, SLC7A7, CD276, KLRK1, LST1, ICOS, CD247, SLCO2B1, GIMAP5, TFEC, TNFSF14, CD86, TNFRSF4, GBP1, ITGB2, CCR2, BTLA, EVI2B, SELPLG, FGL2, FCER1G, PIK3CD, CD70, SLAMF1, IGL, LCK, IRF8, C1QB, LAIR1, OAS2, CXCL9, PRKCB, CTSS, CTLA4
Column: Table_2.xls-Sheet1-Unnamed_0
Caption: and tumor necrosis factor (TNF) (37). Genes in these gene sets are presented in **Supplementary Table 2**  Click here for additional data file

Paper: PMC10203515
